Paper: PMC3380243
Source: Rummagene, which extracts columns of genes from supplementary tables. Genes are given as human symbols even where the study used another organism, and not in the table's order.

Column: v1.xml-Table_1-A_The_α_subunits
Genes (8): SCN10A, SCN1A, SCN2A, SCN3A, SCN4A, SCN5A, SCN8A, SCN9A

Column: v1.xml-Table_1-Unnamed_1
Genes (9): SCN10A, SCN11A, SCN1A, SCN2A, SCN3A, SCN4A, SCN5A, SCN8A, SCN9A
